Gene lists read by software from the paper's tables and supplementary files (Rummagene). Names were converted to human gene symbols, whatever the organism studied; row order is not kept.

Genes (23): STAG1, EZH2, KIT, U2AF1, IDH2, IDH1, ASXL2, SF3B1, BCOR, NF1, TET2, MYC, PHF6, ASXL1, SETBP1, SMC3, TP53, NRAS, RUNX1, PTPN11, CUX1, STAG2, KRAS
Column: cancers-13-06192.nxml--Group
Caption: NPM1 [21], DNMT3A [22,23], IDH2 [24,25], WT1 [26,27], TET2 [28], SETBP1 [29] and CUX1 (**Table 2**)  Synergistic AML models of frequently mutated genes in AMLCell signaling genesKITKRASNRASNF1PTPN11Epigenetic modifiersTET2IDH1IDH2EZH2ASXL1ASXL2Nucleophosmin 1Transcription factorsRUNX1MYCBCORCUX1SETBP1PHF6Tumor suppressorsTP53Spliceosome complexU2AF1SF3B1Cohesin complexSTAG1STAG2SMC3

Paper: PMC8699817
